Paper: PMC2923610
Gene lists read by software from the paper's tables and supplementary files (Rummagene). Names were converted to human gene symbols, whatever the organism studied; row order is not kept.

Column: pone.0011744.s006.xls-基因-gene_names
Caption: 445 cDNA sequences were obtained from NCBI GenBank database (Accession numbers were listed in **Table S6**)  The results of 445 gene cDNA sequence aligned with 129 differentially expressed (DE) miRNAs by RNA22. Part 1: miRNA-mRNA interaction site counts and binding DE miRNAs counts of each potential target gene. Part 2: miRNA-mRNA interaction site counts and target gene counts of each DE miRNA.(0.50 MB XLS)  Click here for additional data file
Genes (301): NFKBIA, PDCD10, B2M, SLC30A7, FAU, GPX2, IGF2, ELSPBP1, DUOX2, AIF1, PNISR, CYP7A1, ENTPD1, ATIC, BPIFA1, CXCL12, PLAU, DLD, PSMA6, NCK1, KCNMA1, CFL2, PROC, POU2F1, TPI1, LPIN2, ALOX15, CD163, SDHD, IGF1R, NCOA2, GZMH, SLC2A4, KLHDC3, HAS3, GPX3, SFTPC, RAB14, OXCT1, DPM1, ATP1A1, CDC42, ATF4, UBE2J1, RENBP, MGST3, STAT1, PTHLH, DCN, GNAI2, GGTA1, TAP1, ITM2B, DSTN, CD79A, NTRK3, RABGGTA, GGT1, IL2RA, PSME2, NPPC, DHRS4, HYAL1, CAT, SMN1, POU1F1, IFNA1, RXRG, PLTP, FCGR2B, PSMD4, DSPP, EDN3, ITGB2, RAB5A, GPANK1, PLCD4, CXCR4, RAE1, CDK4, CTSK, MED27, ITM2A, DGKA, FABP5, PGK1, PSME1, ACTR2, MAPK8, SPAG1, PTGFR, F2, AHCY, PYGL, FCGRT, SLC9A1, DDR1, RPS16, SMCP, AOC1, TGFB3, USP7, VDAC2, PDYN, TLR4, DPEP1, SERPINA6, HMGB2, AQP5, ACTB, FCER1G, DPYD, KDM5C, HUS1, MAGED1, MEA1, SAR1B, BID, LGALS4, CAPN1, CFB, NELFE, PRM1, ACY1, RNF4, ACTR3, RAD51, S100A11, RHOF, ZP4, ACO2, HPD, CD72, MTX1, IKBKB, OAS1, CYP11A1, LHB, POMC, SERPINA1, PPP2R5D, RPS12, IL7, PPIA, MSN, ZP3, SLC16A1, PHYH, DESI2, CSTF1, SQLE, INSL3, LDHB, ELANE, PLIN2, TFAM, GATM, RBM38, CTSZ, LEPROT, CHAT, BRD2, TPM2, BAG6, NOTCH4, GALNS, FCGR1A, ATP6V1H, ACOX1, APLP2, RAB27A, ARG1, AXL, CBR1, G6PC1, DDOST, SELL, KLKB1, SAT2, ARPP19, C2, ODAM, ADAP1, FBXO32, PMEPA1, CA3, IGFBP6, LBP, AMELX, ABAT, PREP, PTGR1, TBXAS1, STC1, GNAS, IGF1, GNRHR, FABP2, PRL, F5, TREM1, CD274, COPS6, RAB3A, CYBB, FSCN1, SEC62, UBA52, PTGDS, ERP44, ZFP64, TMSB4X, PSMB9, LIPA, CYB5A, LMNA, C4A, RNASE4, SPAG11B, IL6, RPL35, PHGDH, AGPAT1, BSCL2, LYZ, LALBA, SCGN, RHBG, PRKAR1A, SYK, LPL, CNPY3, ZBP1, AGPAT4, WT1, CD40, CBY1, PSMB8, NCOA1, RGS5, CD209, GNMT, CLPS, SERPING1, GPI, NCOA3, MGAT2, NPPB, TGFB1, CIDEC, IL16, NNAT, ASB6, SGPP1, GPR4, GPX4, SPCS1, KLF6, CDKN3, APEH, BTG3, ATP4A, UPK1B, SCG2, RAB34, TRA2B, CYP17A1, AQP3, GPR39, SLC39A7, GOT2, TEAD4, VAPB, APEX1, TGFBR1, CCNB2, HEXA, CLN3, FUT8, MYD88, MOB4, DMP1, ATP5ME, CS, SGMS1, PPT2, F8, CTSH, GAST, TIMP1, RPS20, EDNRB, RPL5, RPN1, CLTC, SLC30A2, MSMB, SFTPB, CREB3, ADSS2, IFNG

Column: pone.0011744.s006.xls-s6-Unnamed_1
Genes (304): HYAL1, INSL3, TRA2B, AQP5, OXCT1, MGST3, ATF4, MSN, SPCS1, WT1, CYP17A1, AQP3, ACTR3, CBR1, PRM1, DGKA, RHOF, PLTP, ZP3, RPN1, CBY1, SLC30A2, LEPROT, GGTA1, CIDEC, NCOA1, FABP2, ZBP1, G6PC1, CREB3, PRKAR1A, DPM1, COPS6, CYP7A1, ATP5ME, PNISR, AMELX, FSCN1, PSMA6, FCGRT, CNPY3, LBP, S100A11, MOB4, CXCL12, RPL35, F5, NPPB, MAGED1, SERPING1, PLIN2, HEXA, LYZ, CYBB, DPEP1, SCGN, IFNA1, BSCL2, GNRHR, LPIN2, CYP11A1, RNASE4, PTGR1, PLCD4, ADSS2, FCGR1A, CLN3, PSMB8, AGPAT4, SFTPC, CLPS, LEAP2, DDOST, CDK4, UBA52, RENBP, PPIA, IGF2, EDN3, ACY1, EDNRB, ARG1, GPR4, IKBKB, TBXAS1, RPS12, PMEPA1, SERPINA6, NCOA3, CSTF1, LHB, RPS20, CA3, SPAG11B, RAD51, BPIFA1, ALOX15, ELANE, USP7, HMGB2, IL6, APLP2, PSME1, ABAT, OAS1, CXCR4, DHRS4, GPX4, ELSPBP1, CD40, KLF6, HUS1, GOT2, GNAS, NNAT, IGFBP6, GPX3, GPI, KLHDC3, ATP4A, CTSZ, SMN1, GPANK1, RHBG, ASB6, PPT2, CYB5A, RBM38, RAB14, MTX1, CFB, NFKBIA, SAT2, COPS4, GNMT, DPYD, CCNB2, BRD2, PTHLH, AXL, ZP4, SGMS1, RAB5A, RABGGTA, KCNMA1, HAS3, RPS16, PGK1, PSMB9, MGAT2, PSMD4, FCER1G, CD163, AOC1, SLC9A1, UBE2J1, SPAG1, HPD, SLC16A1, PDYN, SAR1B, SEC62, LALBA, CHAT, ADAP1, BTG3, SQLE, PTGDS, GPX2, ODAM, ENTPD1, NTRK3, PPP2R5D, ACTB, CDKN3, RGS5, RAB27A, AIF1, LGALS4, RNF4, NOTCH4, RXRG, PHYH, CD79A, PDCD10, SDHD, SMCP, SERPINA1, CD274, RAE1, GATM, CD72, SCG2, IGF1R, SLC2A4, DSTN, ITM2B, IFNG, DUOX2, MED27, FBXO32, ARPP19, STC1, AHCY, FUT8, PLAU, BID, LDHB, TIMP1, TGFB1, LPL, CS, DESI2, ATP6V1H, STAT1, ATP1A1, GPR39, GNAI2, TPI1, SGPP1, TAP1, FABP5, CTSK, C2, IGF1, RAB3A, ITGB2, IL7, DSPP, APEX1, MEA1, DDR1, SELL, ATIC, ACO2, ERP44, ZFP64, NCOA2, RHOB, PRL, KDM5C, ACOX1, CAPN1, NELFE, SFTPB, UPK1B, DCN, VDAC2, DLD, CTSH, LMNA, POU1F1, GALNS, CDC42, PTGFR, LIPA, KLKB1, IL16, APEH, TMSB4X, VAPB, TGFB3, TREM1, IL2RA, TFAM, FAU, ITM2A, GGT1, TLR4, DMP1, SLC39A7, C4A, F8, MAPK8, ACTR2, CLTC, GAST, MSMB, AGPAT1, NCK1, CFL2, GZMH, CD209, SYK, RPL5, POU2F1, RAB34, SLC30A7, F2, TEAD4, BAG6, TPM2, B2M, PROC, POMC, MYD88, NPPC, PREP, TGFBR1, PHGDH, PYGL, FCGR2B, PSME2, CAT
